Paper: PMC3917875
Gene lists read by software from the paper's tables and supplementary files (Rummagene). Names were converted to human gene symbols, whatever the organism studied; row order is not kept.

Column: pone.0088309.s001.xls-Module_genes_weights-Unnamed_1
Caption: expression datasets from the Gene Expression Omnibus (GEO) and several other public sources (see **File S1**)  This supplementary file contains a complete list of the datasets used to define the modules, as well as the genes in each module and their associated weights.(XLS)  Click here for additional data file
Genes (126): ABAT, ABCC8, ACADSB, ACOX2, ADCY1, ADIRF, AFF3, AGR2, AGTR1, AMPH, ANXA9, AR, AZGP1, BEX1, BMPR1B, C3orf52, CA12, CEACAM5, CEACAM6, CFB, CHAD, CLGN, CLSTN2, COX6C, CPB1, CRIP1, CYP4B1, DACH1, DCPH1, DHRS2, DIO1, DUSP4, EEF1A2, EGR3, ELOVL2, ERBB4, ESR1, EVL, FBP1, FLRT3, FMO5, FOXA1, GALNT6, GATA3, GDF15, GFRA1, GP2, GRIA2, GSTT1, HGD, HMGCS2, HOXB6, HPN, HSPB8, IL20RA, INPP4B, ITPRID2, KCNE4, KCNJ3, KCNK15, KDM4B, LIN7A, LRP2, LRRC31, MAGED2, MAPT, MATN3, MLPH, MRPS30, MSMB, MUC1, MYB, NELL2, NKAIN1, NME5, NOVA1, NPY1R, NRIP3, PDZK1, PGGHG, PGR, PIEZO2, PIP, PLCL1, PSD3, PTPRN2, PTPRT, PVALB, RAI2, RAMP1, REEP1, REPS2, RET, RHOB, RTN1, SACK1E, SCGB1D2, SCGB2A1, SCGB2A2, SCNN1A, SCUBE2, SEC14L2, SEMA3B, SLC1A1, SLC27A2, SLC2A10, SLC39A6, SLC44A4, SLC4A8, SLC7A2, SPDEF, STC2, SYT1, SYT17, TBC1D9, TBX3, TFAP2B, TFF1, TFF3, TMC5, TNNT1, TOX3, TSPAN1, UGT2B15, VAV3, XBP1

Column: pone.0088309.s001.xls-Module_genes_weights-Unnamed_4
Genes (246): ACTG2, ACTR3B, ADGRG2, AMD1, ANXA3, AQP3, AQP5, ARHGEF9, ART3, ASRGL1, ASS1, ATP6V0A4, BAG2, BBOX1, BCL11A, C1GALT1, C1orf116, C9orf40, CA9, CALB2, CALML5, CAPN6, CBS, CCL18, CCL20, CCN6, CDH3, CDKN2A, CHI3L1, CHI3L2, CHST2, CLCA2, CLDN1, CLDN8, CLIC3, COCH, COL2A1, COL9A3, CP, CRABP1, CRLF1, CRYAB, CSPG4, CST6, CX3CL1, CXCL1, CYP39A1, CYP7B1, DCX, DEFB1, DKK1, DMD, DOCK3, DRC9, DSC2, DSC3, DSG3, DUOX1, E2F5, EGFL6, ELAVL2, ELF5, ELOVL4, EN1, EPHB3, EYA2, FABP7, FAM107A, FAM171A1, FAM216A, FAT2, FERMT1, FOLH1, FOLR1, FOXC1, FOXD1, FOXI1, FSCN1, FUT9, GABBR2, GABRE, GABRP, GAL, GATA6, GFRA3, GJB5, GLDC, GPM6B, GPR37, GPR87, GPRC5B, GRB14, GSPT2, GSTA1, GSTP1, HACD1, HEY2, HLA-DQA1, HRK, HSD17B2, HSPA4L, ID4, IGF2BP3, IL12RB2, IMPA2, IRX4, ITGB6, ITGB8, KCNK5, KCNN4, KCTD14, KIF1A, KLF5, KLK11, KLK5, KLK6, KLK7, KLK8, KMO, KRT14, KRT15, KRT16, KRT17, KRT23, KRT5, KRT6A, KRT6B, KRT7, KRT81, KYNU, LBP, LCN2, LDHB, LPIN1, LY6D, MAP2, MARCO, ME1, MEAK7, MELTF, MFGE8, MIA, MICALL1, MID1, MLLT11, MMP1, MMP12, MMP7, MSLN, MT1G, MUC16, MUC5B, MYBPC1, NDRG1, NETO2, NFASC, NFE2L3, NLRP2, NMU, NRTN, OCA2, OGFRL1, OLFM4, PADI2, PAPSS1, PAPSS2, PAX6, PCOLCE2, PCP4, PCSK1N, PDZK1IP1, PEG10, PEG3, PGBD5, PI3, PIR, PKP1, PLA2G2A, PLA2G4A, PLAAT1, PLCE1, PLEKHB1, PRAME, PROM1, PRSS21, PSAT1, PSIP1, PTPRZ1, PTX3, QPCT, RARRES1, RBP1, ROPN1B, RYR1, S100A1, S100A2, S100A7, S100A8, S100A9, S100B, S100P, SCHIP1, SCRG1, SERPINB5, SFRP1, SFT2D2, SIX3, SLC15A1, SLC16A1, SLC27A6, SLC34A2, SLC6A14, SLPI, SOSTDC1, SOX10, SOX11, ST3GAL6, ST8SIA1, STAC, SUSD5, SYNM, TANK, TF, TFCP2L1, TMEFF1, TMEM38B, TMSB15A, TMSB15B, TNFRSF21, TRIM2, TRIM29, TSPAN12, TSPYL5, TTYH1, TUBB2B, TUBB3, UBE2E3, UCHL1, VASH2, VGLL1, VLDLR, VSNL1, VTCN1, WIF1, XK, ZIC1

Column: pone.0088309.s001.xls-Module_genes_weights-Unnamed_7
Genes (24): CXCL10, DDX60, HERC5, HERC6, IFI27, IFI44, IFI44L, IFI6, IFIH1, IFIT1, IFIT2, IFIT3, ISG15, MX1, OAS1, OAS2, OAS3, OASL, RIGI, RSAD2, RTP4, SAMD9, STAT1, TAP1

Column: pone.0088309.s001.xls-Module_genes_weights-Unnamed_10
Genes (81): AIM2, BANK1, BCL11B, CCDC69, CCL19, CCR2, CCR7, CD19, CD2, CD247, CD27, CD37, CD3G, CD52, CD69, CD7, CD79A, CD8A, CD96, CRTAM, CTSW, CXCL13, CXCL9, CYTIP, DOCK10, DOCK2, EVI2B, FCN1, FLI1, FYB1, GIMAP6, GPR171, GPR18, GZMA, GZMB, GZMK, ICOS, IL21R, IL2RB, IL2RG, IL7R, IPCEF1, IRAG2, ITGA4, ITK, JCHAIN, KLRB1, KLRK1, LAX1, LCK, LGALS2, LTB, MS4A1, NCF4, P2RY14, PLAC8, PLCL2, POU2AF1, PPP1R16B, PRF1, PRKCB, PSTPIP1, PTGDS, PTPRC, PTPRCAP, RHOF, RIPOR2, SELL, SEMA4D, SH2D1A, SIRPG, SLAMF1, SP140, STAP1, TCL1A, TNFRSF17, TNFRSF1B, TRAF3IP3, TRAT1, UBASH3A, VNN2

Column: pone.0088309.s001.xls-Module_genes_weights-Unnamed_13
Genes (77): ADAMDEC1, AIM2, BCL2A1, BIRC3, BTN3A3, CCL13, CCL18, CCL19, CCL5, CCL8, CCR7, CD19, CD38, CD3G, CD69, CD79A, CD86, CD8B, CLEC7A, CRTAM, CTSC, CTSS, CXCL10, CXCL11, CXCL13, CXCL9, CXCR6, CYBB, CYTIP, FCN1, FYB1, GBP1, GNLY, GPR171, GPR18, GZMB, GZMH, GZMK, ICOS, IDO1, IFNG, IGSF6, IL15, IL2RG, IL32, IRF1, ISG20, ITK, LAG3, LAMP3, LCK, LILRB2, LYN, NKG7, NPL, PIM2, PLA2G7, PLAC8, POU2AF1, PSMB9, PTPN7, RTP4, RUNX3, SAMSN1, SEL1L3, SELL, SLAMF7, SLAMF8, SP140, TAP1, TFEC, TNFRSF17, TRAT1, UBD, VNN2, WARS1, ZBED2

Column: pone.0088309.s001.xls-Module_genes_weights-Unnamed_16
Genes (8): H1-2, H2AC8, H2BC12, H2BC21, H2BC5, H2BC9, H3C4, H4C8

Column: pone.0088309.s001.xls-Module_genes_weights-Unnamed_22
Genes (79): ACSL4, AKR1B1, ANPEP, ANXA1, APBB1IP, ARHGAP22, BAG2, BCAT1, BDNF, BIN1, CAV1, CAV2, CAVIN1, CAVIN3, CD40, CDA, CSPG4, DKK1, ECHDC1, EMP1, EMP3, ETV1, FAM171A1, FBN2, FLRT2, FOSL1, FOXF2, FSCN1, FST, FXYD5, GPX1, GSTP1, IFI16, IFIT1, IFITM3, IGF2BP3, IGFBP6, IGFBP7, IL32, KCTD14, L1CAM, LBH, LDHB, LYN, MAGEC2, MAP1B, MCAM, MSN, MT1E, MYL9, NNMT, NT5E, P3H2, PDLIM4, PIEZO2, PLAT, PLTP, PNMA2, POPDC3, PROCR, PROS1, PTPRM, PTX3, PYGL, RCN3, RGS20, S100A3, S100A6, SERPINE1, SGK1, SRGN, SRPX, TCEAL9, TGFB1I1, TGFB2, TGFBI, TGM2, VIM, WLS

Column: pone.0088309.s001.xls-Module_genes_weights-Unnamed_25
Genes (108): ABCA8, ACACB, ACKR1, ADAMTS5, ADH1B, ADIPOQ, AKR1C2, ANK2, AOC3, APOD, ASPA, BHMT2, C6, C7, CAV2, CCN5, CD36, CDO1, CFD, CH25H, CHL1, CHRDL1, CIDEA, CIDEC, CLDN5, CLDN8, CMA1, CNN1, COL17A1, CXCL2, DPT, EDNRB, EGR3, ELN, FABP4, FCER1A, FHL1, FMO2, FOSB, FXYD1, GHR, GPC3, GPD1, GSPT2, GYG2, HLF, HOXA10, HOXA5, HOXA7, HOXA9, HTR2B, IGF1, IL33, IL6, ITGA7, ITM2A, JAM2, LAMA2, LEP, LPL, LYVE1, MAB21L1, MAOA, MATN2, MECOM, MEOX1, MEOX2, MFAP4, MME, MMRN2, MT1M, MYH11, NTRK2, OGN, OPRPN, OXTR, PCK1, PCOLCE2, PDE1A, PDE2A, PDGFD, PDK4, PID1, PLA2G2A, PLIN1, PPARG, PPP1R1A, PROS1, PTN, RBMS3, RBP4, RERGL, S100B, SEMA3G, SOCS2, SORBS1, SPRY2, TAC1, TCIM, TESC, TF, TGFBR3, THBS4, TIMP4, TSPAN7, VEGFD, WIF1, ZBTB16

Column: pone.0088309.s001.xls-Module_genes_weights-Unnamed_28
Genes (57): ADAM12, ADGRA2, ANGPTL2, ASPN, CDH11, CDH13, COL1A1, COL1A2, COL3A1, COL5A1, COL5A2, COL6A1, COL6A2, COL6A3, DACT1, DDR2, DKK3, DPYSL3, EDNRA, FAP, FBN1, FBXL7, FGF5, FN1, GAS1, ITGA4, ITGBL1, JAM3, LOX, LRRC15, LRRC17, LUM, MMP2, MN1, MSC, NID1, NID2, NOX4, OLFML2B, OMD, PCOLCE, PDE1C, PDGFRA, POSTN, PRRX1, PRUNE2, RCN3, SCG2, SLIT3, SPARC, SPOCK1, SPON1, SRPX2, TNFAIP6, VCAN, ZEB1, ZFPM2

Column: pone.0088309.s001.xls-Module_genes_weights-Unnamed_31
Genes (118): ACTL6A, ACTR3B, ADGRG6, ANP32E, APOBEC3B, ASPM, ATAD2, AURKA, AURKB, BIRC5, BUB1B, CCNB1, CCNB2, CCNE2, CDC20, CDC45, CDC6, CDC7, CDK1, CDKN3, CENPA, CENPE, CENPN, CENPU, CEP55, CHEK1, CIAPIN1, CRABP1, DEPDC1, DLGAP5, DONSON, DSCC1, E2F8, ECT2, EIF4EBP1, ERCC6L, ESPL1, EXO1, EZH2, FANCI, FBXO5, FEN1, FIRRM, FOXM1, GGH, GINS1, GINS2, GPSM2, GTSE1, HJURP, HMMR, HSPA4L, KIF11, KIF14, KIF15, KIF18A, KIF23, KIF2C, KIF4A, LMNB1, LRP8, MAD2L1, MCM10, MCM4, MCM5, MELK, MKI67, MMP1, MTFR1, MYBL1, MYBL2, NCAPD2, NCAPG, NCAPG2, NCAPH, NDC80, NEK2, NMU, NUSAP1, OIP5, PBK, PDSS1, PHLDA2, PIMREG, PIR, PLK1, PLK4, PRAME, PRC1, PTTG1, RACGAP1, RAD21, RAD51AP1, RAD54B, RAD54L, RFC3, RFC4, RRM2, SHCBP1, SKP2, SLC7A5, SMC2, SOX11, SPC25, SQLE, STIL, TAF2, TARS1, TK1, TMPO, TMSB15A, TOP2A, TPX2, TRIP13, TTF2, TTK, UBE2C, ZWINT
